Gene lists read by software from the paper's tables and supplementary files (Rummagene). Names were converted to human gene symbols, whatever the organism studied; row order is not kept.

Genes (85): CAPN15, CNBP, CNOT10, CPSF4, DCP2, EWSR1, FKBP4, GADD45A, GADD45B, GADD45G, HABP4, IDI1, IFIT1, IFIT1B, IFIT2, IFIT3, LIN28B, MDM2, MDM4, NAA15, NEIL3, NHP2, NPLOC4, NUDT1, NUDT10, NUDT12, NUDT14, NUDT16, NUDT16L1, NUDT18, NUDT19, NUDT21, NUDT22, NUDT4, NUDT5, NUDT6, NUDT7, NUDT8, NUP153, PEG10, PNMA3, PPP5C, PRPF6, RANBP2, RBBP6, RBCK1, RBM4B, RNF31, RPL30, RPP38, RPS12, RTL3, RTL4, RYBP, SECISBP2, SECISBP2L, SERBP1, SF1, SHARPIN, SNU13, SREK1IP1, SRP72, TAB2, TAF15, TEX13A, TUT4, TUT7, USP17L24, YAF2, ZC3H7B, ZCCHC10, ZCCHC12, ZCCHC13, ZCCHC14, ZCCHC17, ZCCHC18, ZCCHC2, ZCCHC24, ZCCHC3, ZCCHC7, ZCCHC8, ZCCHC9, ZRANB1, ZRANB2, ZRANB3
Column: 41598_2023_32245_MOESM5_ESM.xlsx-Domains-Truncations-Orthologs-Unnamed_3
Caption: Supplementary Table S4

Genes (75): CAPN15, CNOT10, CPSF4, DCP2, EWSR1, FKBP4, GADD45A, GADD45B, GADD45G, HABP4, IDI1, IFIT1, IFIT1B, IFIT3, LIN28B, MDM2, MDM4, NAA15, NEIL3, NHP2, NPLOC4, NUDT1, NUDT10, NUDT12, NUDT14, NUDT16, NUDT18, NUDT19, NUDT22, NUDT4, NUDT5, NUDT6, NUDT7, NUDT8, NUP153, PNMA3, PPP5C, PRPF6, RANBP2, RBBP6, RBCK1, RBM4B, RNF31, RPP38, RTL3, RTL4, RYBP, SECISBP2, SECISBP2L, SF1, SHARPIN, SREK1IP1, SRP72, TAB2, TAF15, TEX13A, TUT4, TUT7, USP17L24, YAF2, ZC3H7B, ZCCHC10, ZCCHC12, ZCCHC13, ZCCHC14, ZCCHC17, ZCCHC18, ZCCHC2, ZCCHC24, ZCCHC3, ZCCHC7, ZCCHC8, ZCCHC9, ZRANB1, ZRANB3
Column: 41598_2023_32245_MOESM5_ESM.xlsx-Domains-Truncations-Orthologs-Unnamed_4
Caption: Supplementary Table S4

Genes (26): AATF, APOBEC3C, BCCIP, CDC40, EIF3D, EIF3H, FKBP4, GNL3, GRWD1, GTF2F1, MTPAP, NIP7, NPM1, PHF6, PUS1, RPS11, RPS3, SBDS, SF3A3, SLBP, SMNDC1, SUB1, UCHL5, UTP3, YWHAG, ZNF622
Column: 41598_2023_32245_MOESM6_ESM.xlsx-PRIESSTESS_Model_Performance-Unnamed_1
Caption: proteins and two cell lines that correspond to ucRBPs analyzed by RNAcompete (Supplementary Table **S5**)  Supplementary Table S5

Genes (559): AATF, ABT1, ACAA2, ADK, AHNAK, ALDH6A1, ALDOA, ANP32A, ANXA11, ANXA2, ANXA7, APEX1, API5, APOBEC3B, APOBEC3C, APOBEC3F, ARCN1, ARF1, ARL6IP4, ASS1, ATP5F1A, ATP5F1C, BAG4, BCCIP, BRIX1, BST2, BTF3, BUD23, BYSL, BZW1, C11orf68, C14orf93, C19orf47, C1orf35, C1orf52, C2orf15, C4BPA, CALR, CANX, CAPN15, CAVIN1, CCDC124, CCDC137, CCDC47, CCDC59, CCDC86, CCDC9, CCDC9B, CCT3, CCT4, CCT6A, CDC40, CDC42EP4, CDKN2A, CFAP20, CHCHD1, CHLSN, CHTOP, CISD2, CLNS1A, CNBP, CNOT10, COA6, CPNE3, CPSF4, CRKL, CS, CSRP1, CSTB, CSTF1, CWC15, DAP3, DARS1, DBR1, DCAF13, DCD, DCN, DCP2, DEK, DIMT1, DUSP11, DUSP14, DUT, DYNC1LI1, EBNA1BP2, EDF1, EEF1A1, EIF1, EIF1AX, EIF1B, EIF2AK2, EIF2S2, EIF3D, EIF3H, EIF3L, EIF4E, EIF4E2, EIF5, EIF5A, EMG1, ENO1, ERAL1, ERH, ERI3, ETF1, EWSR1, EXOSC6, EXOSC9, EZR, FAM133B, FAM32A, FARSA, FAU, FCF1, FDPS, FKBP3, FKBP4, FLYWCH2, FRG1, FSAF1, FSCN1, FYTTD1, GADD45A, GADD45B, GADD45G, GAR1, GDI2, GLRX3, GNL3, GNL3L, GOT2, GPATCH4, GRB2, GRN, GRWD1, GTF2E2, GTF2F1, GTPBP10, H1-0, H1-10, H1-2, H1-3, H1-4, H1-5, HABP4, HADHB, HARS2, HDAC2, HDGF, HLA-A, HMGB1, HMGB2, HMGB3, HMGN2, HMGN5, HOXB6, HSD17B10, HSPB1, HSPD1, HSPE1, IBA57, IDI1, IFIT1, IFIT1B, IFIT2, IFIT3, IFIT5, ILF2, IMP3, ISY1, JUN, KCTD12, KPNA2, KRT18, KYAT3, LGALS1, LGALS3, LIN28B, LLPH, LRRC47, LRRC59, LSM1, LSM14A, LSM14B, LSM2, LSM3, LSM4, LSM6, LUC7L2, LUC7L3, LYAR, MAGOH, MAK16, MAPRE1, MAZ, MCAT, MDH2, MDM2, MDM4, MECP2, METTL16, MRM1, MRM3, MRPL1, MRPL10, MRPL11, MRPL13, MRPL14, MRPL15, MRPL2, MRPL20, MRPL21, MRPL22, MRPL27, MRPL28, MRPL3, MRPL32, MRPL37, MRPL39, MRPL4, MRPL40, MRPL41, MRPL42, MRPL43, MRPL44, MRPL45, MRPL54, MRPL9, MRPS11, MRPS12, MRPS14, MRPS15, MRPS21, MRPS23, MRPS24, MRPS26, MRPS28, MRPS31, MRPS35, MRPS5, MRPS7, MRPS9, MRTO4, MTERF1, MTPAP, NAA15, NAA38, NAF1, NAP1L1, NAP1L4, NDUFV3, NEIL3, NGDN, NGRN, NHP2, NIP7, NKAP, NME1, NOL7, NOP16, NOP53, NOP56, NOP58, NOSIP, NPLOC4, NPM1, NPM3, NQO1, NSA2, NSRP1, NSUN5, NTPCR, NUCKS1, NUDT1, NUDT10, NUDT12, NUDT14, NUDT16, NUDT16L1, NUDT18, NUDT19, NUDT21, NUDT22, NUDT4, NUDT5, NUDT6, NUDT7, NUDT8, NUP153, NUSAP1, P4HB, PA2G4, PARP1, PDAP1, PDIA3, PEBP1, PEF1, PEG10, PES1, PFN1, PHF5A, PHF6, PIN4, PKM, PNMA3, POLR1G, POP7, POU5F1, PPHLN1, PPIA, PPIB, PPP1CC, PPP5C, PRDX1, PRMT1, PRPF31, PRPF38A, PRPF38B, PRPF6, PSMC1, PSMD4, PTPN1, PTRH1, PURA, PURB, PURG, PUS1, PYM1, RACK1, RAMAC, RAN, RANBP2, RARS2, RBBP6, RBCK1, RBM4B, RCC1L, RCC2, REXO4, RIDA, RNF31, RP9, RPF1, RPF2, RPL10, RPL10A, RPL11, RPL12, RPL13A, RPL14, RPL15, RPL17, RPL18A, RPL19, RPL21, RPL22, RPL23, RPL23A, RPL24, RPL26, RPL27, RPL27A, RPL28, RPL29, RPL3, RPL30, RPL31, RPL32, RPL35, RPL35A, RPL36, RPL36A, RPL37A, RPL4, RPL5, RPL6, RPL7, RPL7A, RPL7L1, RPL8, RPLP0, RPP25, RPP25L, RPP30, RPP38, RPS10, RPS11, RPS12, RPS13, RPS14, RPS15, RPS15A, RPS16, RPS17, RPS18, RPS19, RPS19BP1, RPS2, RPS20, RPS21, RPS23, RPS24, RPS25, RPS26, RPS27, RPS27A, RPS27L, RPS28, RPS3, RPS3A, RPS4X, RPS5, RPS6, RPS7, RPS8, RPS9, RPSA, RPUSD2, RPUSD3, RPUSD4, RRP1, RRP36, RRP8, RRP9, RRS1, RSL1D1, RSRC2, RTCA, RTCB, RTL3, RTL4, RTRAF, RYBP, S100A16, S100A4, SAMSN1, SAP18, SARNP, SARS2, SBDS, SCG3, SEC61B, SECISBP2, SECISBP2L, SELENOH, SERBP1, SERPINH1, SF1, SF3A2, SF3A3, SHARPIN, SLBP, SLC25A11, SLC25A5, SMNDC1, SNIP1, SNRNP40, SNRPA1, SNRPB, SNRPC, SNRPD1, SNRPD2, SNRPD3, SNRPG, SNTB2, SNU13, SPATS2, SPATS2L, SPOUT1, SREK1IP1, SRFBP1, SRP14, SRP19, SRP54, SRP72, SSBP1, STIP1, STRAP, SUB1, SUCLG1, SUMO1, SUMO2, SURF6, SYF2, TAB2, TAF15, TBCA, TBL2, TCF20, TCP1, TEFM, TENT5A, TES, TEX13A, TFAM, TFB1M, TFB2M, THUMPD1, TMSB4X, TPD52L2, TPT1, TRIP6, TRMT10A, TRMT10C, TRMT6, TRUB2, TSFM, TSLIG3A, TSLIG3B, TSNAX, TUFM, TUT4, TUT7, TWF2, TXN, UBE2I, UBE2L3, UBE2N, UBFD1, UCHL5, USP17L24, UTP11, UTP15, UTP23, UTP3, XIRP1, YAF2, YARS1, YARS2, YTHDF1, YTHDF2, YTHDF3, YWHAE, YWHAG, YWHAZ, ZC3H7B, ZCCHC10, ZCCHC12, ZCCHC13, ZCCHC14, ZCCHC17, ZCCHC18, ZCCHC2, ZCCHC24, ZCCHC3, ZCCHC7, ZCCHC8, ZCCHC9, ZMAT3, ZNF207, ZNF326, ZNF346, ZNF385A, ZNF579, ZNF622, ZRANB1, ZRANB2, ZRANB3, ZYX
Column: 41598_2023_32245_MOESM2_ESM.xlsx-RNAcompete_Experiment_Info-Unnamed_3
Caption: details of all RNAcompete experiments, including ucRBP protein sequences, are provided in Supplementary Table **S1**  Supplementary Table S1

Genes (548): AATF, ABT1, ACAA2, ADK, AHNAK, ALDH6A1, ALDOA, ANP32A, ANXA11, ANXA2, ANXA7, APEX1, API5, APOBEC3B, APOBEC3C, APOBEC3F, ARCN1, ARF1, ARL6IP4, ASS1, ATP5F1A, ATP5F1C, BAG4, BCCIP, BRIX1, BST2, BTF3, BUD23, BYSL, BZW1, C11orf68, C14orf93, C19orf47, C1orf35, C1orf52, C2orf15, C4BPA, CALR, CANX, CAPN15, CAVIN1, CCDC124, CCDC137, CCDC47, CCDC59, CCDC86, CCDC9, CCDC9B, CCT3, CCT4, CCT6A, CDC40, CDC42EP4, CDKN2A, CFAP20, CHCHD1, CHLSN, CHTOP, CISD2, CLNS1A, CNOT10, COA6, CPNE3, CPSF4, CRKL, CS, CSRP1, CSTB, CSTF1, CWC15, DAP3, DARS1, DBR1, DCAF13, DCD, DCN, DCP2, DEK, DIMT1, DUSP11, DUSP14, DUT, DYNC1LI1, EBNA1BP2, EDF1, EEF1A1, EIF1, EIF1AX, EIF1B, EIF2AK2, EIF2S2, EIF3D, EIF3H, EIF3L, EIF4E, EIF4E2, EIF5, EIF5A, EMG1, ENO1, ERAL1, ERH, ERI3, ETF1, EWSR1, EXOSC6, EXOSC9, EZR, FAM133B, FAM32A, FARSA, FAU, FCF1, FDPS, FKBP3, FKBP4, FLYWCH2, FRG1, FSAF1, FSCN1, FYTTD1, GADD45A, GADD45B, GADD45G, GAR1, GDI2, GLRX3, GNL3, GNL3L, GOT2, GPATCH4, GRB2, GRN, GRWD1, GTF2E2, GTF2F1, GTPBP10, H1-0, H1-10, H1-2, H1-3, H1-4, H1-5, HABP4, HADHB, HARS2, HDAC2, HDGF, HLA-A, HMGB1, HMGB2, HMGB3, HMGN2, HMGN5, HOXB6, HSD17B10, HSPB1, HSPD1, HSPE1, IBA57, IDI1, IFIT1, IFIT1B, IFIT3, IFIT5, ILF2, IMP3, ISY1, JUN, KCTD12, KPNA2, KRT18, KYAT3, LGALS1, LGALS3, LIN28B, LLPH, LRRC47, LRRC59, LSM1, LSM14B, LSM2, LSM3, LSM4, LSM6, LUC7L2, LUC7L3, LYAR, MAGOH, MAGOHB, MAK16, MAPRE1, MAZ, MCAT, MDH2, MDM2, MDM4, MECP2, METTL16, MRM1, MRM3, MRPL1, MRPL10, MRPL11, MRPL13, MRPL14, MRPL15, MRPL2, MRPL20, MRPL21, MRPL22, MRPL27, MRPL28, MRPL3, MRPL32, MRPL37, MRPL39, MRPL4, MRPL40, MRPL41, MRPL42, MRPL43, MRPL44, MRPL54, MRPL9, MRPS11, MRPS12, MRPS14, MRPS15, MRPS21, MRPS23, MRPS24, MRPS26, MRPS28, MRPS31, MRPS35, MRPS5, MRPS7, MRPS9, MRTO4, MTERF1, MTPAP, NAA15, NAA38, NAF1, NAP1L1, NAP1L4, NDUFV3, NEIL3, NGDN, NGRN, NHP2, NIP7, NKAP, NME1, NOL7, NOP16, NOP53, NOP56, NOP58, NOSIP, NPLOC4, NPM1, NPM3, NQO1, NSA2, NSRP1, NSUN5, NTPCR, NUCKS1, NUDT1, NUDT10, NUDT12, NUDT14, NUDT16, NUDT18, NUDT19, NUDT22, NUDT4, NUDT5, NUDT6, NUDT7, NUDT8, NUP153, NUSAP1, P4HB, PA2G4, PARP1, PDAP1, PDIA3, PEBP1, PEF1, PES1, PFN1, PHF5A, PHF6, PIN4, PKM, PNMA3, POLR1G, POP7, POU5F1, PPHLN1, PPIA, PPIB, PPP1CC, PPP5C, PRDX1, PRMT1, PRPF31, PRPF38A, PRPF38B, PRPF6, PSMC1, PSMD4, PTPN1, PTRH1, PURA, PURB, PURG, PUS1, PYM1, RACK1, RAMAC, RAN, RANBP2, RARS2, RBBP6, RBCK1, RBM4B, RCC1L, RCC2, REXO4, RIDA, RNF31, RP9, RPF1, RPF2, RPL10, RPL10A, RPL11, RPL12, RPL13A, RPL14, RPL15, RPL17, RPL18A, RPL19, RPL21, RPL22, RPL23, RPL23A, RPL24, RPL26, RPL27, RPL27A, RPL28, RPL29, RPL3, RPL31, RPL32, RPL35, RPL35A, RPL36, RPL36A, RPL37A, RPL4, RPL5, RPL6, RPL7, RPL7A, RPL7L1, RPL8, RPLP0, RPP25, RPP25L, RPP30, RPP38, RPS10, RPS11, RPS13, RPS14, RPS15, RPS15A, RPS16, RPS17, RPS18, RPS19, RPS19BP1, RPS2, RPS20, RPS21, RPS23, RPS24, RPS25, RPS26, RPS27, RPS27A, RPS27L, RPS28, RPS3, RPS3A, RPS4X, RPS5, RPS6, RPS7, RPS8, RPS9, RPSA, RPUSD2, RPUSD3, RPUSD4, RRP1, RRP36, RRP8, RRP9, RRS1, RSL1D1, RSRC2, RTCA, RTCB, RTL3, RTL4, RTRAF, RYBP, S100A16, S100A4, SAMSN1, SAP18, SARNP, SARS2, SBDS, SCG3, SEC61B, SECISBP2, SECISBP2L, SELENOH, SERPINH1, SF1, SF3A2, SF3A3, SHARPIN, SLBP, SLC25A11, SLC25A5, SMNDC1, SNIP1, SNRNP40, SNRPA1, SNRPB, SNRPC, SNRPD1, SNRPD2, SNRPD3, SNRPG, SNTB2, SPATS2, SPATS2L, SPOUT1, SREK1IP1, SRFBP1, SRP14, SRP19, SRP54, SRP72, SSBP1, STIP1, STRAP, SUB1, SUCLG1, SUMO1, SUMO2, SURF6, SYF2, TAB2, TAF15, TBCA, TBL2, TCF20, TCP1, TEFM, TENT5A, TES, TEX13A, TFAM, TFB1M, TFB2M, THUMPD1, TMSB4X, TPD52L2, TPT1, TRIP6, TRMT10A, TRMT10C, TRMT6, TRUB2, TSFM, TSLIG3A, TSLIG3B, TSNAX, TUFM, TUT4, TUT7, TWF2, TXN, UBE2I, UBE2L3, UBE2N, UBFD1, UCHL5, USP17L24, UTP11, UTP15, UTP23, UTP3, XIRP1, YAF2, YARS1, YARS2, YTHDF1, YTHDF2, YTHDF3, YWHAE, YWHAG, YWHAZ, ZC3H7B, ZCCHC10, ZCCHC12, ZCCHC13, ZCCHC14, ZCCHC17, ZCCHC18, ZCCHC2, ZCCHC24, ZCCHC3, ZCCHC7, ZCCHC8, ZCCHC9, ZMAT3, ZNF207, ZNF326, ZNF346, ZNF385A, ZNF579, ZNF622, ZRANB1, ZRANB3, ZYX
Column: 41598_2023_32245_MOESM2_ESM.xlsx-RNAcompete_Experiment_Info-Unnamed_4
Caption: details of all RNAcompete experiments, including ucRBP protein sequences, are provided in Supplementary Table **S1**  Supplementary Table S1

Genes (308): ABT1, ACAA2, AHNAK, ALDH6A1, ALDOA, ANXA2, ANXA7, APEX1, API5, APOBEC3C, ARF1, ASS1, ATP5F1A, ATP5F1C, BCCIP, BRIX1, BST2, BUD23, BZW1, C1orf35, C2orf15, CALR, CANX, CCDC124, CCDC59, CCDC86, CHCHD1, CHLSN, CNBP, COA6, CPNE3, CS, CSRP1, CSTB, DAP3, DARS1, DCD, DCP2, DEK, DIMT1, DUSP11, DUSP14, DUT, EBNA1BP2, EDF1, EEF1A1, EIF1, EIF1AX, EIF1B, EIF3D, EIF3H, EIF3L, EIF4E, EIF4E2, EIF5, EIF5A, EMG1, ENO1, ERAL1, ERH, ETF1, EZR, FAM32A, FAU, FCF1, FKBP3, FRG1, GADD45G, GAR1, GDI2, GLRX3, GRB2, GTF2E2, H1-0, H1-2, HABP4, HMGB1, HMGB2, HMGB3, HMGN2, HMGN5, HOXB6, HSD17B10, HSPB1, HSPD1, HSPE1, IDI1, IFIT2, IFIT5, IMP3, JUN, KCTD12, KPNA2, KYAT3, LGALS1, LGALS3, LLPH, LSM1, LSM2, LSM3, LSM4, LSM6, LYAR, MAGOH, MAPRE1, MDH2, MRM1, MRM3, MRPL1, MRPL13, MRPL2, MRPL22, MRPL27, MRPL28, MRPL32, MRPL40, MRPL44, MRPL45, MRPL54, MRPS11, MRPS12, MRPS15, MRPS23, MRPS24, MRPS28, MRPS31, MRPS35, MRPS5, MRPS7, MRPS9, MRTO4, NAP1L1, NEIL3, NGDN, NHP2, NME1, NOL7, NOP16, NOP56, NPM1, NPM3, NQO1, NSA2, NTPCR, NUDT12, NUDT16L1, NUDT18, NUDT19, NUDT21, NUDT22, NUDT5, NUDT6, NUDT7, NUDT8, PA2G4, PDAP1, PDIA3, PEBP1, PEF1, PEG10, PFN1, PHF5A, PIN4, PKM, POP7, PPIA, PPIB, PPP1CC, PRDX1, PRPF31, PSMC1, PTRH1, PURA, PUS1, PYM1, RACK1, RAMAC, RAN, RIDA, RP9, RPF2, RPL10, RPL10A, RPL11, RPL12, RPL13A, RPL14, RPL15, RPL17, RPL18A, RPL19, RPL21, RPL22, RPL23, RPL23A, RPL26, RPL27, RPL27A, RPL28, RPL29, RPL3, RPL30, RPL31, RPL35, RPL35A, RPL36, RPL36A, RPL37A, RPL4, RPL5, RPL6, RPL7, RPL7A, RPL7L1, RPL8, RPLP0, RPP25, RPP25L, RPP38, RPS10, RPS12, RPS14, RPS15, RPS15A, RPS16, RPS17, RPS18, RPS19, RPS19BP1, RPS20, RPS21, RPS23, RPS25, RPS26, RPS27, RPS27A, RPS27L, RPS28, RPS3A, RPS4X, RPS7, RPS8, RPS9, RPSA, RPUSD4, RRP1, RSL1D1, RTCB, RTL3, RTL4, RTRAF, RYBP, S100A16, S100A4, SAP18, SARNP, SEC61B, SECISBP2, SECISBP2L, SELENOH, SERBP1, SLC25A11, SMNDC1, SNRPA1, SNRPC, SNRPD1, SNRPD2, SNRPD3, SNRPG, SNU13, SRFBP1, SRP19, SSBP1, STRAP, SUB1, SUMO2, SYF2, TBCA, TCP1, TEFM, TES, TFAM, TFB1M, TFB2M, THUMPD1, TMSB4X, TRMT10C, TRUB2, TSFM, TSNAX, TUFM, TWF2, TXN, UBE2N, UCHL5, USP17L24, UTP11, UTP3, YAF2, YTHDF2, YWHAE, YWHAZ, ZCCHC10, ZCCHC12, ZCCHC14, ZCCHC17, ZCCHC2, ZRANB2
Column: 41598_2023_32245_MOESM2_ESM.xlsx-RNAcompete_Experiment_Info-Unnamed_11
Caption: details of all RNAcompete experiments, including ucRBP protein sequences, are provided in Supplementary Table **S1**  Supplementary Table S1

Genes (48): AATF, APOBEC3C, CDC40, CSTF2, EIF3H, EWSR1, FKBP4, FMR1, FUBP3, FUS, FXR1, FXR2, GRWD1, GTF2F1, HNRNPC, HNRNPK, HNRNPL, IGF2BP1, IGF2BP2, IGF2BP3, KHDRBS1, KHSRP, MATR3, MTPAP, NONO, PABPC4, PABPN1, PCBP1, PCBP2, PTBP1, PUM1, PUM2, QKI, RBFOX2, RBM22, RPS3, SF3A3, SFPQ, SMNDC1, SRSF1, SUB1, TARDBP, TIA1, TIAL1, TRA2A, U2AF2, UCHL5, ZNF622
Column: 41598_2023_32245_MOESM7_ESM.xlsx-5-mer_Correlation_Data-Unnamed_1
Caption: Supplementary Table S6

Paper: PMC10066285
